Source: Rummagene, which extracts columns of genes from supplementary tables. Genes are given as human symbols even where the study used another organism, and not in the table's order.

Genes (5): CAT SOD2 NQO1 SOD1 HMOX1
Column: fmicb-15-1485882.nxml-Table_6-Item_1

Paper: PMC11528157
